Gene lists read by software from the paper's tables and supplementary files (Rummagene). Names were converted to human gene symbols, whatever the organism studied; row order is not kept.

Genes (10): FURIN, INTS2, POMP, PSMA3, PSMA6, PSMB3, PSMB4, PSMB7, PSMD1, PSMD3
Column: fimmu-12-729631.nxml--Human_ortholog

Paper: PMC8727353
